Paper: PMC4315157
Gene lists read by software from the paper's tables and supplementary files (Rummagene). Names were converted to human gene symbols, whatever the organism studied; row order is not kept.

Column: 1471-2164-16-S1-S2-S1.docx-7-Gene_ID; 1471-2164-16-S1-S2-S1.docx-14-RGIFE
Caption: of the FS and classification method methods. Detailed results are given in Supplementary Tables **1**  Additional file 1  Click here for file
Genes (14): CXCL9, CYP2U1, DHX34, DMRT3, DYDC1, FHL1, HOXB9, IFI6, LAMP5, PLA2G2D, RSAD2, THSD7A, TP53BP2, TRPM2

Column: 1471-2164-16-S1-S2-S1.docx-8-Gene_ID; 1471-2164-16-S1-S2-S1.docx-13-RGIFE
Caption: of the FS and classification method methods. Detailed results are given in Supplementary Tables **1**  Additional file 1  Click here for file
Genes (17): CADPS2, CD3D, CLEC4A, CNGA1, COL22A1, DDR2, FN1, HEYL, LAT2, LSAMP, MMP9, NOTCH3, PARP9, S100A7, SGPL1, STK24, TENT5A

Column: 1471-2164-16-S1-S2-S1.docx-10-Gene_ID; 1471-2164-16-S1-S2-S1.docx-16-RGIFE
Caption: of the FS and classification method methods. Detailed results are given in Supplementary Tables **1**  Additional file 1  Click here for file
Genes (8): ATAD2, CABP1, FBXO36, HBS1L, PKNOX2, PRPF18, RDH10, SLC6A2

Column: 1471-2164-16-S1-S2-S1.docx-11-CFS; 1471-2164-16-S1-S2-S1.docx-11-Chi_squared
Caption: of the FS and classification method methods. Detailed results are given in Supplementary Tables **1**  Additional file 1  Click here for file
Genes (5): APOE, CXCL8, MGP, MMP3, SPAG1

Column: 1471-2164-16-S1-S2-S1.docx-11-RF
Caption: of the FS and classification method methods. Detailed results are given in Supplementary Tables **1**  Additional file 1  Click here for file
Genes (8): CD37, COMP, CXCL8, MLX, MMP3, PVRIG, SHBG, SPAG1

Column: 1471-2164-16-S1-S2-S1.docx-11-Naïve_Bayes
Caption: of the FS and classification method methods. Detailed results are given in Supplementary Tables **1**  Additional file 1  Click here for file
Genes (5): CXCL8, MGP, MMP3, PRSS2, SPAG1

Column: 1471-2164-16-S1-S2-S1.docx-13-CFS
Caption: of the FS and classification method methods. Detailed results are given in Supplementary Tables **1**  Additional file 1  Click here for file
Genes (8): CFLAR, EMP3, ITGBL1, MAGEB3, NGFR, PCBD1, TENT5A, ZNF324

Column: 1471-2164-16-S1-S2-S1.docx-13-SVM_RFE
Caption: of the FS and classification method methods. Detailed results are given in Supplementary Tables **1**  Additional file 1  Click here for file
Genes (9): ASS1, ATP6V1F, ERRFI1, MMP9, NOTCH3, OLFM3, SEMA6D, TBC1D32, UPF3A

Column: 1471-2164-16-S1-S2-S1.docx-13-Chisquared
Caption: of the FS and classification method methods. Detailed results are given in Supplementary Tables **1**  Additional file 1  Click here for file
Genes (10): CD3D, CTSL, DDIT4, MARCKS, NUP42, RALB, SGPL1, SLC25A5, TNIP2, VAMP8

Column: 1471-2164-16-S1-S2-S1.docx-14-CFS
Caption: of the FS and classification method methods. Detailed results are given in Supplementary Tables **1**  Additional file 1  Click here for file
Genes (9): CCDC34, CD80, CKAP2, DYNLRB1, FOXP2, NFKBID, OGDH, SLC11A1, TSC22D4

Column: 1471-2164-16-S1-S2-S1.docx-14-SVM_RFE; 1471-2164-16-S1-S2-S1.docx-16-SVM_RFE
Caption: of the FS and classification method methods. Detailed results are given in Supplementary Tables **1**  Additional file 1  Click here for file
Genes (10): BTBD1, CHSY3, FN1, IFIT3, MGAT3, NBL1, PGF, RADX, RASGRP1, SIPA1L3

Column: 1471-2164-16-S1-S2-S1.docx-14-Chisquared
Caption: of the FS and classification method methods. Detailed results are given in Supplementary Tables **1**  Additional file 1  Click here for file
Genes (9): COL12A1, CUL2, FAM110B, LAIR2, MEF2C, RAB8A, RAP2A, SCARA3, SUGP2

Column: 1471-2164-16-S1-S2-S1.docx-15-CFS
Caption: of the FS and classification method methods. Detailed results are given in Supplementary Tables **1**  Additional file 1  Click here for file
Genes (10): CDH1, DNAJA1, LRP1, MAP4, MBNL1, MCL1, PKNOX2, RPL9, RPS13, SNX17

Column: 1471-2164-16-S1-S2-S1.docx-15-SVM_RFE
Caption: of the FS and classification method methods. Detailed results are given in Supplementary Tables **1**  Additional file 1  Click here for file
Genes (9): ACY1, ADAM7, CDC14B, CSNK2A1, MICALL1, RNF125, SKAP2, SPTBN1, USP46

Column: 1471-2164-16-S1-S2-S1.docx-15-Chisquared
Caption: of the FS and classification method methods. Detailed results are given in Supplementary Tables **1**  Additional file 1  Click here for file
Genes (8): ADAMDEC1, CDH1, E2F3, GABARAPL1, HAUS2, PFKFB3, RAP2C, RNF34

Column: 1471-2164-16-S1-S2-S1.docx-16-CFS
Caption: of the FS and classification method methods. Detailed results are given in Supplementary Tables **1**  Additional file 1  Click here for file
Genes (9): BTG1, CALM1, CLTC, DDX24, DYNLL1, ERH, HNRNPC, NARS1, PTP4A1

Column: 1471-2164-16-S1-S2-S1.docx-16-Chisquared
Caption: of the FS and classification method methods. Detailed results are given in Supplementary Tables **1**  Additional file 1  Click here for file
Genes (5): CALM1, EIF1, NSD1, ORC6, SIGLEC7
